Paper: PMC2991006
Gene lists read by software from the paper's tables and supplementary files (Rummagene). Names were converted to human gene symbols, whatever the organism studied; row order is not kept.

Column: ar3139.nxml--Gene
Caption: for association with RA in the current data set were, therefore, also tested (Table **2**)  Association testing of six T1D associated SNPs not previously investigated for association with RA in the current cohortBACH2INSCLEC16ACTSHUBASH3AC1QTNF6
Genes (6): C1QTNF6, INS, BACH2, CTSH, CLEC16A, UBASH3A
